Paper: PMC4363627
Source: Rummagene, which extracts columns of genes from supplementary tables. Genes are given as human symbols even where the study used another organism, and not in the table's order.

Column: ppat.1004739.s012.xlsx-2_CRAPome_Comparisons-Unnamed_1
Caption: ZC3HAV1, RAD18, AP3D1, USP7, Tat-SF1, SKIV2L2, PARP-1, and Importin-7 (Worksheet 1 in S1 and **S2**)  Putative Hendra virus matrix interacting proteins identified by MudPIT analysis.(XLSX)  Click here for additional data file
Genes (378): AAAS, AARS1, AARS2, ABCE1, ABCF2, ACADM, ACAT2, ACBD3, ACSL3, ACSL4, ACTA1, ACTA2, ACTC1, ACTG2, ADAR, ADPRS, ADSL, AGL, AGPS, AHCYL1, AHCYL2, AK4, AKT1, AKT2, ALDH16A1, ALDH7A1, ANKFY1, ANP32E, AP1G1, AP1M1, AP2B1, AP3D1, APEX1, ARCN1, ARF1, ARF3, ARF4, ASS1, ATG4B, ATIC, ATP1A1, ATP5F1B, BAZ1A, BLVRA, BUB3, CAMK2D, CAMK2G, CANX, CAPN2, CARM1, CDC37, CHAMP1, CHD4, CHTOP, CKB, CLIC4, CNP, COPB1, COPB2, COPE, COPG1, COPS2, COQ8A, CORO1B, COXFA4, CPNE3, CPSF2, CRABP2, CSE1L, CSK, CSTF1, CTBP1, CTBP2, CUL1, CUL3, CYFIP1, DAP3, DARS2, DBNL, DCAF7, DDI2, DDX46, DDX47, DEK, DHX29, DHX57, DICER1, DIS3, DNAJA2, DNAJA3, DNAJB11, DNAJC7, DNMT1, DPM1, DPYSL2, DRG2, ECD, ECHS1, EIF1AX, EIF2A, EIF2AK2, EIF2B3, EIF2B5, EIF2S1, EIF3D, EIF3E, EIF3G, EIF3L, EIF4A3, ELAC2, ELOA, ELOC, EML4, ENO2, EPB41L3, EPS15, ERP44, ESD, ETFA, FARSA, FARSB, FDPS, FEN1, FKBP5, FSCN1, FUBP3, FYTTD1, G6PD, GADD45GIP1, GALK1, GANAB, GATD3, GCN1, GEMIN5, GFM1, GLRX3, GLUD1, GLUD2, GLYR1, GMPS, GRSF1, GSTM3, GSTO1, GTF3C4, H2BC12, H2BC13, H2BC14, H2BC15, H2BC18, H2BC5, H2BC9, HBS1L, HDAC1, HDAC2, HIBCH, HK1, HK2, HLA-C, HNRNPA1L2, HUWE1, IDH2, IDH3A, IDI1, IFT25, ILKAP, IPO4, IPO5, IPO7, IPO9, ITPA, KBTBD6, KBTBD7, KIFBP, KPNA1, KPNA3, KPNA4, KPNA6, KRI1, LIG1, LIG3, LONP1, LRRC47, MAD2L1, MAPRE2, MCM2, MCM4, MDH2, MDN1, MIPEP, MRI1, MRPL13, MRPL15, MRPL19, MRPL23, MRPL24, MRPL28, MRPL37, MRPL38, MRPL4, MRPL44, MRPL45, MRPL47, MRPL49, MRPL58, MRPL9, MRPS18A, MRPS18B, MRPS23, MRPS25, MRPS30, MRPS31, MRPS34, MRPS5, MRPS7, MRPS9, MSH2, MSH6, MSI1, MSI2, MTA1, MTREX, MYO6, NAA50, NANS, NAT10, NCAPD2, NCBP2, NCKAP1, NDRG1, NDUFA10, NEDD8, NOP58, NPEPPS, NPLOC4, NPM3, NSF, NSFL1C, NSUN2, NT5DC1, NTPCR, NUP107, NUP133, NUP155, NUP160, NUP37, NUP93, OGA, OGFOD1, OSBPL11, OXCT1, PAFAH1B1, PAPSS1, PARP1, PDCD6IP, PDE12, PDHA1, PDXDC1, PDXP, PFKL, PFKM, PGM1, PGM3, PGP, PHF6, PITRM1, PKN1, PKN2, PLEC, PMPCB, POLD1, POLD2, POLDIP3, POLR2C, PPM1G, PPP1R12A, PPP1R8, PPP2R1A, PPP6R1, PPP6R3, PRPF6, PRPS1, PRPS2, PRPSAP1, PRPSAP2, PSMC1, PSMC5, PSMD2, PSMD3, PSMD7, PSMG1, PTCD3, PYGB, PYGL, RANGAP1, RBM14, RBM4, RCC1, RECQL, RFC1, RO60, RPL10, RPL19, RPL26, RPL28, RPL36, RPL37A, RPL38, RPS15, RPS27L, SAMHD1, SDF4, SDHA, SEC23A, SEC23B, SEC23IP, SEC24C, SEC31A, SEPTIN9, SHMT1, SKIC8, SLC25A1, SLC25A13, SLC25A5, SLC25A6, SLFN11, SLK, SMARCA5, SMC1A, SMC3, SMCHD1, SMS, SMU1, SND1, SRP68, SRP72, SRPK2, SRSF10, STAU1, SUCLA2, SUGT1, SUPV3L1, TACO1, TECR, TES, THOC6, TIMM44, TOP2A, TP53, TRAFD1, TRIP13, TSFM, TTLL12, TUBA8, TUBAL3, TUBG1, TXNDC17, TXNDC9, TXNRD1, U2AF1, UBE2M, UBR4, UCHL5, UGDH, UPF1, UQCRC2, USP11, USP14, USP5, USP7, USP9X, VPS26A, WDR1, WDR41, WDR45B, XPOT, YTHDC2, YY1, ZC3HAV1

Column: ppat.1004739.s014.xlsx-2_CRAPome_Comparisons-Unnamed_1
Caption: their composition using multidimensional protein identification technology (MudPIT) as described in Materials and Methods (S1–**S4**)  Putative Newcastle disease virus matrix interacting proteins identified by MudPIT analysis.(XLSX)  Click here for additional data file
Genes (728): AAAS, AAMP, AARS1, AARS2, ABCE1, ABCF2, ABCF3, ACACA, ACADM, ACAT2, ACBD3, ACBD6, ACOT1, ACOT2, ACSL3, ACSL4, ACTA1, ACTC1, ACTR2, ADAR, ADNP, ADPRS, ADSL, AFDN, AFG2B, AGFG1, AGL, AGPS, AGRN, AHSA1, AKAP11, AKR1B1, ALDH16A1, ALDH7A1, ANKFY1, ANKHD1, ANKRD17, ANKRD28, ANP32E, ANXA11, AP1M1, AP2A1, AP2A2, AP2B1, AP2M1, AP3B1, AP3D1, AP3M1, AP3S1, APEX1, APRT, ARAF, ARCN1, ARF1, ARF3, ARF4, ARF5, ARHGAP35, ARHGEF2, ARIH1, ARL1, ARL8B, ARPC4, ASCC3, ASPSCR1, ASS1, ATAD2, ATIC, ATP1A1, ATP2B1, ATP2B2, ATP5F1B, ATXN10, ATXN3, ATXN7L3B, BAG6, BLVRA, BPHL, BRAT1, BRCC3, BTAF1, BUB1B, BUB3, CAMK2D, CAMK2G, CAND2, CANX, CAPN2, CASP3, CASP7, CASP8, CBFB, CBX3, CBX5, CCDC22, CCDC47, CDC23, CDC37, CDC73, CHAMP1, CHD1, CHD4, CHUK, CIAO1, CIAO2B, CKAP2, CKAP5, CKB, CLIC4, CLPX, CNDP2, CNOT7, CNP, COG1, COMMD3, COMT, COPB1, COPB2, COPE, COPG1, COPS2, COQ8A, CORO1B, CORO7, COXFA4, CPNE3, CPSF2, CPSF3, CSDE1, CSE1L, CSK, CSRP2, CSTF1, CSTF2, CSTF2T, CTBP1, CTBP2, CTNNBL1, CTNND1, CTPS2, CUL1, CUL3, CUL4B, CYFIP1, CYFIP2, DARS2, DAZAP1, DBNL, DCAF7, DCAF8, DDI2, DDX46, DDX47, DEK, DHRS4, DIAPH1, DICER1, DIS3, DNAAF5, DNAJA2, DNAJA3, DNAJB1, DNAJB11, DNAJB6, DNAJC7, DNMT1, DOCK7, DPM1, DPYSL2, DRG2, DUS3L, DUSP12, DYNC2H1, DYNLL1, DYNLL2, ECHS1, ECPAS, EGLN1, EHD4, EIF1AX, EIF1AY, EIF2A, EIF2AK2, EIF2B3, EIF2B4, EIF2B5, EIF2D, EIF2S1, EIF3D, EIF3E, EIF3G, EIF3L, EIF3M, EIF4A3, EIF4E, EIF4G2, EIF4G3, EIF4H, ELAC2, ELOB, ELOC, ELP1, ELP3, EMD, EML4, ENO2, EPB41L2, EPB41L3, EPS15, ERCC1, ERP44, ESD, ETFA, EXOC4, FAM120A, FARSA, FARSB, FBXO22, FBXW11, FDPS, FEN1, FHL1, FIP1L1, FKBP5, FKBP8, FLII, FSCN1, FUBP3, G6PD, GALK1, GANAB, GBF1, GCN1, GEMIN4, GEMIN5, GFM1, GID8, GIT1, GLRX3, GLS, GLUD1, GLUD2, GMFB, GMPS, GNAS, GNG12, GNPNAT1, GPS1, GPSM1, GRHPR, GSK3B, GSPT1, GSPT2, GSTO1, GTF2B, GTF3C4, GTF3C5, H1-1, H2AZ1, H2AZ2, H2BC12, H2BC13, H2BC14, H2BC15, H2BC17, H2BC18, H2BC21, H2BC26, H2BC3, H2BC5, H2BC9, HADH, HADHB, HAUS5, HAX1, HBS1L, HDAC1, HDHD2, HDHD5, HECTD1, HELLS, HGS, HIBCH, HK1, HK2, HNRNPH2, HNRNPLL, HPRT1, HSD17B12, HSPA14, HSPA2, HTATSF1, HUWE1, IDH1, IDH2, IDH3A, IDH3G, IDI1, IFT172, IFT25, IGHMBP2, IKBKB, ILKAP, INF2, INPP5B, INTS9, IPO4, IPO5, IPO7, IPO9, IRAK1, ITCH, ITPA, KATNB1, KIF1A, KIFBP, KLC1, KLC2, KPNA1, KPNA3, KPNA4, KPNA5, KPNA6, LAMP2, LARP4, LARP4B, LAS1L, LCMT1, LEO1, LIG3, LLGL1, LONP1, LRBA, LRCH3, LRRC40, LRRC47, LRWD1, LTN1, LYPLA1, LYPLA2, MAD2L1, MAEA, MAGED1, MAGED2, MALT1, MAP4K5, MAPRE2, MARK2, MCM2, MCM4, MDH2, MDN1, MFAP1, MKRN2, MMACHC, MMS19, MON2, MRI1, MRTO4, MSH2, MSH6, MSI1, MSI2, MTHFD1L, MTOR, MTR, MTREX, MYG1, MYO6, NAA15, NAA16, NAA50, NACA, NANS, NAP1L4, NAPA, NASP, NCAPD2, NCAPG, NCAPH, NCBP1, NCKAP1, NDRG1, NDUFA10, NEK7, NEK9, NELFB, NMD3, NOL6, NOL9, NOLC1, NOSIP, NPEPPS, NPLOC4, NR2F2, NR3C1, NRBP1, NSF, NSFL1C, NSUN2, NT5C, NT5DC1, NTPCR, NUBP2, NUP107, NUP133, NUP155, NUP160, NUP188, NUP205, NUP37, NUP62, NUP93, NVL, OCRL, OGA, OGFOD1, OTULIN, OXCT1, OXSR1, PAF1, PAFAH1B1, PANK4, PAPSS1, PARP1, PASK, PAXX, PCID2, PDCD6IP, PDE12, PDHA1, PDLIM5, PDS5A, PDXDC1, PDXP, PEG10, PELO, PES1, PFKL, PFKM, PGLS, PGM1, PGM3, PGP, PHF6, PHPT1, PI4KA, PIN1, PITRM1, PKN1, PKN2, PLAA, PLCG1, PLEC, PMPCB, PMVK, PNN, PNO1, POLD1, POLD2, POLE, POLR1B, POLR2B, POLR2C, POLR2H, POLR2I, POLR3A, POLR3B, POLR3D, PPIH, PPM1G, PPP1R12A, PPP1R8, PPP2R1A, PPP3CA, PPP3CB, PPP4R1, PPP4R3A, PPP6C, PPP6R1, PPP6R3, PRKAR2B, PRKCA, PRKCI, PRKG1, PRKRA, PRP4K, PRPF4, PRPF6, PRPS1, PRPS2, PRPSAP1, PRPSAP2, PRUNE1, PSMA1, PSMB1, PSMB5, PSMC1, PSMC5, PSMD10, PSMD11, PSMD13, PSMD14, PSMD2, PSMD3, PSMD6, PSMD9, PSMG1, PTOV1, PTPN9, PUS1, PYCR3, PYGB, PYGL, QNG1, QRICH1, RAB21, RAB3GAP2, RAB7A, RABGGTA, RACK1, RAE1, RAF1, RANBP2, RANBP9, RANGAP1, RAP1GDS1, RBBP9, RBM14, RBM4, RCC1, RDH11, RECQL, RELA, REPS1, RFC1, RFC2, RFC3, RFC4, RFC5, RIC8A, RNASEH2A, RNF20, RNF214, RNF40, RO60, RPL10, RPL26, RPL26L1, RPL28, RPL29, RPL37A, RPL38, RPN1, RPP30, RPS27L, RPTOR, RRAGA, RTCA, RTF2, RTL8C, RYR3, SAMHD1, SAR1A, SAR1B, SART3, SBDS, SCFD1, SCML2, SCRIB, SDC1, SDC4, SDF2L1, SDF4, SEC13, SEC16A, SEC23A, SEC23B, SEC23IP, SEC24B, SEC24C, SEC31A, SEH1L, SEPHS1, SERPINB6, SERPINH1, SIRT1, SKIC2, SKIC3, SKIC8, SKP2, SLC25A1, SLC25A13, SLC25A3, SLC25A5, SLC25A6, SLFN11, SLK, SMAD2, SMARCA5, SMC1A, SMC2, SMC3, SMC4, SMCHD1, SMG7, SMG8, SMS, SMU1, SND1, SNRPF, SNX27, SNX9, SPART, SQSTM1, SRP54, SRP68, SRP72, SRPRB, SRRM2, SRRT, SSR4, STIP1, STOML2, SUCLA2, SUGP2, SUGT1, SUMO2, TACO1, TAGLN2, TBC1D15, TBCC, TBCD, TBCE, TBL3, TELO2, TES, THOC3, THOC6, TIA1, TIAL1, TIMM44, TLE3, TMEM33, TMX1, TNPO1, TNPO2, TNPO3, TOMM34, TOP2A, TP53, TP53BP2, TRAFD1, TRIP13, TRIP6, TRMT1, TRUB1, TSEN34, TSFM, TSLIG3A, TTF2, TTI1, TTLL12, TUBA4A, TUBA8, TUBAL3, TUBG1, TUBGCP2, TUBGCP3, TXNDC17, TXNDC9, TXNL1, TXNRD1, U2AF1, UBA2, UBAP2L, UBE2E2, UBE2E3, UBE2M, UBE2O, UBE3A, UBE3C, UBR4, UCHL1, UCHL5, UCK2, UFL1, UGDH, ULK3, UMPS, UNC45A, UPF1, UQCRC2, UROD, USO1, USP13, USP14, USP48, USP5, USP7, USP9X, VPS16, VPS26A, VPS26B, VPS29, VPS4A, WAPL, WDR1, WDR11, WDR18, WDR41, WDR6, WDR62, WDR70, WDR82, WRAP53, XPO1, XPO5, XPOT, YTHDF2, YWHAH, ZC3H18, ZC3H7A, ZC3H7B, ZC3HAV1, ZC3HC1, ZFR, ZNF24

Column: ppat.1004739.s014.xlsx-3_Common_proteins_CRAPome-Unnamed_1
Genes (176): AARS1, AARS2, ABCE1, ACADM, ACAT2, ACBD3, ACSL3, ACTA1, ACTC1, ADAR, ADSL, AGL, ALDH16A1, ALDH7A1, AP1M1, AP2B1, AP3D1, ARCN1, ARF1, ARF3, ASS1, ATP1A1, BLVRA, BUB3, CANX, CAPN2, CDC37, CHD4, CLIC4, COPB1, COPB2, COPE, COPG1, CPNE3, CSE1L, CSTF1, CTBP1, CTBP2, CUL1, CUL3, CYFIP1, DBNL, DDI2, DDX46, DDX47, DEK, DIS3, DNAJA2, DNAJB11, DNMT1, DPYSL2, ECHS1, EIF1AX, EIF2AK2, EIF2S1, EIF3D, EIF3E, EIF3L, EIF4A3, ELOC, EML4, ENO2, ETFA, FARSA, FARSB, FEN1, FSCN1, FUBP3, GALK1, GANAB, GCN1, GEMIN5, GLRX3, GMPS, GSTO1, HBS1L, HK1, HUWE1, IDH3A, IFT25, IPO4, IPO5, IPO7, IPO9, ITPA, KIFBP, KPNA3, KPNA4, KPNA6, LIG3, LONP1, LRRC47, MAD2L1, MCM4, MDH2, MRI1, MSH2, MSH6, MSI1, MTREX, MYO6, NDUFA10, NSF, NSFL1C, NSUN2, NT5DC1, NTPCR, NUP107, NUP133, NUP155, NUP160, NUP93, OGA, OXCT1, PARP1, PDCD6IP, PDXDC1, PFKL, PGM1, PGM3, PHF6, PLEC, PMPCB, POLD2, PPM1G, PPP1R12A, PPP2R1A, PPP6R3, PRPS1, PSMC1, PSMC5, PSMD2, PSMG1, RANGAP1, RBM14, RBM4, RCC1, RECQL, RO60, RPL10, RPL26, RPL28, RPL37A, RPL38, SAMHD1, SDF4, SEC23B, SEC24C, SKIC8, SLC25A5, SLC25A6, SMS, SND1, SRP68, SRP72, SUCLA2, SUGT1, TES, TIMM44, TOP2A, TRAFD1, TTLL12, TUBA8, TUBAL3, TUBG1, TXNDC17, TXNRD1, U2AF1, UGDH, UPF1, USP14, USP5, USP9X, VPS26A, XPOT, ZC3HAV1

Column: ppat.1004739.s011.xlsx-2_CRAPome_Comparisons-Unnamed_1
Caption: their composition using multidimensional protein identification technology (MudPIT) as described in Materials and Methods (**S1**)  Putative Nipah virus matrix interacting proteins identified by MudPIT analysis.(XLSX)  Click here for additional data file
Genes (521): AAAS, AAGAB, AAMP, AARS1, AARS2, AATF, ABCE1, ACADM, ACAT2, ACBD3, ACSL3, ACSL4, ACTA1, ACTC1, ACTR2, ADAR, ADK, ADSL, AGL, AGPS, AHSA1, AKR1B1, ALDH16A1, ALDH1B1, ALDH2, ALDH5A1, ALDH7A1, ANKRD17, ANP32E, ANXA11, AP1M1, AP2A2, AP2B1, AP3D1, AP3S1, APEX1, APRT, ARCN1, ARF1, ARF3, ARF5, ARHGEF1, ARHGEF2, ASCC3, ASPSCR1, ASS1, ATG4B, ATIC, ATP1A1, BANF1, BAZ1A, BAZ1B, BCCIP, BCL2L2, BCS1L, BLVRA, BUB3, CAMK2D, CAMK2G, CANX, CAPN2, CARM1, CARS2, CASP8, CBX5, CDC37, CDC73, CDK1, CDK12, CHD4, CHTOP, CIAO2B, CKB, CLIC4, CLPX, CNDP2, CNP, COPB1, COPB2, COPE, COPG1, COPS2, CORO7, CPNE3, CPSF3, CRABP2, CRNKL1, CSE1L, CSK, CSTF1, CTBP1, CTBP2, CTSB, CUL1, CUL3, CUL4A, CUL4B, CYFIP1, DAP3, DARS2, DAZAP1, DBNL, DDAH1, DDI2, DDX46, DDX47, DDX52, DEK, DHX57, DIAPH1, DICER1, DIMT1, DIS3, DKC1, DNAAF5, DNAJA2, DNAJA3, DNAJB11, DNAJB6, DNAJC3, DNAJC7, DNMT1, DPF2, DPH2, DPYSL2, DPYSL5, DRG1, DSTN, DVL2, ECD, ECHS1, EGLN1, EHD4, EIF1AX, EIF1AY, EIF2A, EIF2AK2, EIF2B4, EIF2S1, EIF3D, EIF3E, EIF3G, EIF3K, EIF3L, EIF3M, EIF4A3, EIF4E, EIF4G2, EIF4H, ELAC2, ELOA, ELOC, ELP1, EML4, ENO2, EPB41L2, ERP44, ESD, ETFA, FAM120A, FARSA, FARSB, FBXW11, FEN1, FHL1, FIP1L1, FLAD1, FSCN1, FUBP3, FYTTD1, G6PD, GADD45GIP1, GALK1, GANAB, GATD3, GCN1, GEMIN5, GFM1, GLRX3, GLS, GLUD1, GLUD2, GMPPA, GMPS, GNL1, GNL2, GRSF1, GSTM3, GSTO1, GTF3C4, H1-0, H2AC1, H2AX, H2AZ1, H2AZ2, H2BC12, H2BC13, H2BC14, H2BC15, H2BC18, H2BC5, H2BC9, HADHB, HAT1, HAX1, HBS1L, HDAC2, HDDC2, HDHD5, HK1, HMGCS1, HPRT1, HSPA14, HTATSF1, HUWE1, IDH1, IDH3A, IDI1, IFT25, IPO4, IPO5, IPO7, IPO9, IRAK1, ITPA, KBTBD6, KBTBD7, KIF1A, KIFBP, KLC1, KNOP1, KPNA3, KPNA4, KPNA6, KRI1, LARP4B, LCMT1, LIG3, LONP1, LRRC40, LRRC47, LTN1, MAD2L1, MCM2, MCM4, MCMBP, MDH2, ME1, MIPEP, MMS19, MMUT, MORF4L1, MPHOSPH6, MRI1, MRPL1, MRPL11, MRPL13, MRPL15, MRPL17, MRPL19, MRPL2, MRPL21, MRPL22, MRPL23, MRPL24, MRPL27, MRPL28, MRPL3, MRPL37, MRPL38, MRPL39, MRPL4, MRPL41, MRPL43, MRPL44, MRPL45, MRPL47, MRPL49, MRPL52, MRPL9, MRPS10, MRPS18A, MRPS18B, MRPS2, MRPS23, MRPS25, MRPS30, MRPS31, MRPS34, MRPS35, MRPS5, MRPS7, MRPS9, MRTO4, MSH2, MSH6, MSI1, MTREX, MYG1, MYO6, NAA15, NAA50, NASP, NCAPD2, NCAPG, NCAPH, NCBP1, NCKAP1, NDRG1, NDUFA10, NDUFA5, NOB1, NOL6, NOL9, NOP16, NOP58, NPEPPS, NPLOC4, NSF, NSFL1C, NSUN2, NT5DC1, NTPCR, NUBP2, NUP107, NUP133, NUP155, NUP160, NUP205, NUP37, NUP93, OGA, OGFOD1, OXCT1, PAPSS1, PARP1, PBK, PBRM1, PDCD6, PDCD6IP, PDHA1, PDLIM5, PDXDC1, PEG10, PELO, PES1, PFKL, PGLS, PGM1, PGM2, PGM3, PHF6, PITRM1, PLEC, PMPCA, PMPCB, PNN, PNO1, POLD1, POLD2, POLDIP3, POLR2B, POLR2C, POLR2H, POP1, PPM1G, PPP1R12A, PPP2R1A, PPP6C, PPP6R3, PRKRA, PRP4K, PRPF4, PRPS1, PRPSAP2, PSMA6, PSMC1, PSMC5, PSMD11, PSMD2, PSMD3, PSME3, PSMG1, PTCD3, PTPN9, PURB, PYGL, RAB3GAP2, RAB7A, RACK1, RAD18, RALY, RANGAP1, RBM14, RBM15, RBM4, RCC1, RECQL, RFC2, RNPEP, RO60, RPAP3, RPF2, RPL10, RPL19, RPL26, RPL26L1, RPL28, RPL34, RPL35A, RPL36, RPL36A, RPL36AL, RPL37A, RPL38, RPL3L, RPN1, RPS15, RPS27L, RRP8, RRS1, SAMHD1, SAR1A, SAR1B, SART3, SCFD1, SDF2L1, SDF4, SDHA, SEC23A, SEC23B, SEC24A, SEC24C, SEPHS1, SERPINB6, SERPINH1, SKIC8, SLC1A5, SLC25A13, SLC25A5, SLC25A6, SLK, SMARCA5, SMC1A, SMC3, SMCHD1, SMS, SND1, SNRPF, SPOUT1, SRP14, SRP68, SRP72, SRPK2, SRRT, SRSF1, SRSF10, SRSF12, SSU72, ST13, STAU1, SUCLA2, SUGT1, SUMO2, TAGLN2, TBCE, TBL3, TES, THUMPD3, TIAL1, TIMM44, TOE1, TOP2A, TRAFD1, TRIP13, TRIP6, TRMT1, TSFM, TTLL12, TUBA8, TUBAL3, TUBG1, TUBG2, TXNDC17, TXNL1, TXNRD1, U2AF1, UBA2, UBE2O, UBR4, UBTF, UCHL1, UCK2, UGDH, UMPS, UNC45A, UPF1, UROD, USP11, USP13, USP14, USP5, USP7, USP9X, UTP14A, UTP3, VPS26A, VPS4B, WAPL, XPNPEP1, XPNPEP3, XPO1, XPO5, XPOT, YARS2, YTHDC2, ZC3HAV1, ZC3HC1, ZNF326, ZNF598, ZNF711

Column: ppat.1004739.s013.xlsx-2_CRAPome_Comparisons-Unnamed_1
Caption: interactomes but was essentially absent in the matched CRAPome control experiments (S1 Table and **S3 Table**)  Putative Sendai virus matrix interacting proteins identified by MudPIT analysis.(XLSX)  Click here for additional data file
Genes (359): AARS1, AARS2, ABCE1, ACACA, ACADM, ACAT2, ACBD3, ACSL3, ACTA1, ACTC1, ACTR2, ACTR3B, ADAR, ADSL, AFF4, AGL, AGRN, AK4, AKNA, ALDH16A1, ALDH7A1, AP1M1, AP2A2, AP2B1, AP2M1, AP3B1, AP3B2, AP3D1, AP3M1, APRT, ARCN1, ARF1, ARF3, ARF4, ARF5, ARIH1, ASS1, ATP1A1, ATXN10, ATXN3, BCCIP, BLVRA, BRD2, BUB3, CANX, CAPN2, CARM1, CBFB, CBS, CBX3, CBX5, CDC37, CDC40, CENPB, CHD4, CLIC4, CLPX, CNOT1, COPB1, COPB2, COPE, COPG1, CPNE3, CPSF2, CRNKL1, CSE1L, CSTF1, CTBP1, CTBP2, CTNNBL1, CUL1, CUL3, CUL4B, CWC22, CXXC1, CYFIP1, CYFIP2, DAP3, DAZAP1, DBNL, DCAF5, DCAF7, DDI2, DDX46, DDX47, DEK, DHX40, DIAPH1, DIS3, DNAJA2, DNAJB11, DNMT1, DPYSL2, DVL2, DVL3, DYNLL1, DYNLL2, ECHS1, EIF1AX, EIF1AY, EIF2AK2, EIF2B5, EIF2S1, EIF2S2, EIF3D, EIF3E, EIF3L, EIF4A3, EIF4E, ELOC, EML4, ENO2, ENOPH1, ENTR1, EPS15, ESF1, ETFA, FAM199X, FARP1, FARSA, FARSB, FDPS, FEN1, FIP1L1, FKBP5, FSCN1, FUBP3, GALK1, GANAB, GCN1, GEMIN5, GLRX3, GMPS, GPC4, GPSM1, GSPT2, GSTO1, H1-1, H2AZ1, H2AZ2, HADHB, HBS1L, HDAC1, HDAC2, HK1, HPRT1, HSPB1, HUWE1, IDH2, IDH3A, IDH3B, IFT25, ILKAP, IPO4, IPO5, IPO7, IPO9, ISY1, ITPA, KBTBD6, KDM1A, KIFBP, KPNA3, KPNA4, KPNA5, KPNA6, KRT15, KRT31, KRT36, KRT79, LIG3, LONP1, LRRC47, MAD2L1, MAGED2, MAGOH, MAGOHB, MCM4, MDH2, MLLT3, MRI1, MRPL4, MRPL49, MRPS23, MRPS31, MRPS34, MRPS35, MRPS7, MRPS9, MSH2, MSH6, MSI1, MSI2, MTHFD1L, MTHFR, MTREX, MYG1, MYH14, MYO6, NAA15, NCBP1, NDUFA10, NEK9, NKTR, NOLC1, NRP1, NSF, NSFL1C, NSUN2, NT5DC1, NTPCR, NUP107, NUP133, NUP155, NUP160, NUP93, NVL, OGA, OXCT1, PANK4, PARP1, PCK2, PDCD6IP, PDXDC1, PDXP, PELO, PES1, PFKL, PFKM, PGLS, PGM1, PGM3, PGP, PHF6, PJA2, PLEC, PMPCB, PNN, POLD2, POLDIP3, PPIE, PPIH, PPIL4, PPM1G, PPP1R12A, PPP2R1A, PPP3CC, PPP6R1, PPP6R3, PRPS1, PRPS2, PSMA6, PSMB5, PSMC1, PSMC5, PSMD2, PSMG1, PTCD3, RAB7A, RACK1, RAD18, RALY, RANGAP1, RBM14, RBM22, RBM4, RBM8A, RCC1, RCOR1, RECQL, RNPS1, RO60, RPL10, RPL19, RPL26, RPL26L1, RPL28, RPL35A, RPL36, RPL37A, RPL38, RPS15, RYR3, SAMHD1, SAP18, SART3, SBDS, SDC1, SDC4, SDF4, SEC23B, SEC23IP, SEC24C, SETD1A, SETD1B, SIRT2, SKIC8, SLC25A4, SLC25A5, SLC25A6, SMARCC1, SMARCC2, SMS, SMU1, SND1, SNRNP40, SNU13, SNW1, SNX27, SPART, SQSTM1, SRP68, SRP72, SRPK2, SRRM2, SRSF10, ST13, STAU1, SUCLA2, SUGT1, TBCE, TBL3, TCOF1, TES, TIMM44, TMEM33, TOP2A, TP53, TRAFD1, TRIP6, TRMT1, TSPYL1, TTLL12, TUBA8, TUBAL3, TUBG1, TUBG2, TXNDC17, TXNDC9, TXNRD1, U2AF1, UBE2M, UBTF, UCK2, UGDH, UPF1, USP14, USP5, USP9X, VANGL1, VPS26A, WDR1, WDR18, WDR70, XAB2, XPOT, YWHAH, ZC3HAV1, ZRANB2
